Paper: PMC11672222
Gene lists read by software from the paper's tables and supplementary files (Rummagene). Names were converted to human gene symbols, whatever the organism studied; row order is not kept.

Column: jogh-14-05038.nxml-Table_7-PHSMs_indicators
Genes (8): C7 C6 C5 C2 C4A C3 HMX1 RLN2
